Source: Rummagene, which extracts columns of genes from supplementary tables. Genes are given as human symbols even where the study used another organism, and not in the table's order.

Genes (18): ASXL1, ATM, BCL11B, BCOR, BCORL1, BRCC3, CALR, CARD11, CBL, CD70, CD79A, CDKN2A, CEBPA, CHEK2, CREBBP, CSF3R, CUL3, CUX1
Column: BLOOD_BLD-2024-024756-mmc1.pdf-2-ASXL1

Genes (6): DNMT3A, ETV6, EZH2, FANCA, FLT3, FOXL2
Column: BLOOD_BLD-2024-024756-mmc1.pdf-4-DNMT3A

Genes (6): GATA2, IDH1, IDH2, JAK2, KDM6A, KIT
Column: BLOOD_BLD-2024-024756-mmc1.pdf-5-GATA2

Genes (18): KIT, KMT2C, KRAS, MGA, MPL, MUTYH, NF1, NOTCH1, NPM1, NRAS, PASK, PDS5B, PHF6, PIK3CA, PPM1D, PTK2B, RAD21, RUNX1
Column: BLOOD_BLD-2024-024756-mmc1.pdf-6-KIT

Genes (7): RUNX1, SETBP1, SF3B1, SH2B3, SMC1A, SMC3, SRSF2
Column: BLOOD_BLD-2024-024756-mmc1.pdf-7-RUNX1

Genes (6): SRSF2, STAG2, TAF1, TCF3, TERT, TET2
Column: BLOOD_BLD-2024-024756-mmc1.pdf-9-SRSF2

Genes (5): ASXL1, IDH1, SF3B1, TET2, ZRSR2
Column: BLOOD_BLD-2024-024756-mmc1.pdf-22-Unnamed_2; BLOOD_BLD-2024-024756-mmc1.pdf-23-Unnamed_0

Genes (11): ASXL1, DNMT3A, IDH2, RUNX1, SF3B1, SRSF2, STAG2, TET2, TP53, U2AF1, ZRSR2
Column: BLOOD_BLD-2024-024756-mmc1.pdf-25-Unnamed_0

Paper: PMC11561536
